Paper: PMC10776601 (part 28 of 47)
Source: Rummagene, which extracts columns of genes from supplementary tables. Genes are given as human symbols even where the study used another organism, and not in the table's order.

Column: 41598_2024_51427_MOESM2_ESM.xlsx-12_shMfn1_DMSO_Jensen_Enrichr-Unnamed_28
Caption: DMSO and shMfn1 TMZ cells, respectively, detected in three replicates per condition (Supplementary Dataset **S1**)  Supplementary Dataset S1
Genes (119): ACP1, ACTN4, AKR1A1, ALB, ANXA2, AP1B1, AP2M1, APOE, ARSA, ARSB, ATP6V1E1, B2M, BSG, CA14, CALM3, CALU, CAPZA2, CBX3, CDK2, CDV3, CHID1, CLIC1, CP, CRK, CTSB, CXCL10, CYCS, DAG1, DBNL, DCPS, DDB1, DHFR, DKK3, DYNC1H1, EEF1A1, EEF1A2, EEF1G, EIF2A, EIF2S1, EIF3B, EIF3C, ENG, EWSR1, FAM3C, FN1, FUBP1, GNAS, GOT2, GPC1, GRB2, GUSB, HMCN1, HNRNPC, HPRT1, HSP90AA1, HSPA2, HSPA4, HSPA8, HSPG2, IGF2R, KIF5B, LAMP2, LDLR, MAPK1, MCAM, MCM3, MCM6, MIF, MTAP, NEO1, NME1, NUCLEOLIN, PABPC1, PAFAH1B1, PDIA6, PGAM1, PGM1, PHF5A, PKM, PPIH, PRDX6, PRMT1, PSMA1, PSMC1, QSOX1, RAB11B, RAC1, RCC2, RENBP, RPL15, RPL22, RPL27A, RPS10, RPS11, RPS12, RPS13, RPS16, RPS26, RPS27A, RPS5, RPS6, RPS7, RPS9, SH3GL1, SIL1, SLC25A4, SND1, SNRPD3, SOD1, SORT1, SPTAN1, SPTBN1, ST3GAL6, SUB1, TALDO1, TPD52L2, TPM4, TPT1, VPS35

Column: 41598_2024_51427_MOESM2_ESM.xlsx-12_shMfn1_DMSO_Jensen_Enrichr-Unnamed_29
Caption: DMSO and shMfn1 TMZ cells, respectively, detected in three replicates per condition (Supplementary Dataset **S1**)  Supplementary Dataset S1
Genes (122): ACLY, ACP1, ACTN4, ANXA5, AP2M1, APEX1, ARSA, ATP6AP1, ATP6V1B2, ATP6V1E1, B2M, BLVRA, BSG, CA14, CALM3, CALU, CD44, CFL1, CLIC1, COL1A1, CP, CRK, CS, CTSB, CTSD, CYCS, DAG1, DBNL, DCPS, DDB1, DDX17, DDX39B, DKK3, DNAJC3, EEF1A1, EEF1A2, EEF1D, EEF2, EIF2A, EIF3A, EIF3H, EIF5A, ENPP2, EWSR1, FUS, GNAS, GPC6, H4C1, HSP90AA1, HSPA4, HSPA8, HSPE1, HSPG2, IDH1, IFNAR2, IGF2R, LAMB1, LAMP2, LDLR, LRRC4B, MARCKS, MARCKSL1, MCM3, MCM6, MTAP, NEO1, NME1, NPM1, NRCAM, NUCB1, PABPC1, PCOLCE, PDIA3, PDIA4, PDIA6, PFN1, PGAM1, PGD, PGM1, PGP, PPIH, PSMA4, PSMD3, QSOX1, RAB7A, RAC1, RDX, RHOG, RPL13A, RPL22, RPL24, RPL26, RPL27, RPS10, RPS11, RPS12, RPS23, RPS25, RPS5, RPS6, RPS7, RPS8, SERPINB6, SH3GL1, SLC25A5, SND1, SNRPD2, SNRPD3, SOD1, SRRM1, SRSF6, ST3GAL6, STX7, SUB1, TCP1, TF, TPM3, TSPAN4, UBE2N, VIM, YWHAG, YWHAZ

Column: 41598_2024_51427_MOESM2_ESM.xlsx-12_shMfn1_DMSO_Jensen_Enrichr-Unnamed_30
Caption: DMSO and shMfn1 TMZ cells, respectively, detected in three replicates per condition (Supplementary Dataset **S1**)  Supplementary Dataset S1
Genes (115): ACP1, ACTC1, ACTN1, ADAM10, ALB, ANXA2, ANXA5, AP1B1, AP2M1, APOE, ARCN1, ARSA, ARSB, ATP6V1B2, ATP6V1E1, B2M, BSG, CALM3, CAP1, CAPRIN1, CCT3, CHID1, CHMP4B, CHSY3, CLIC1, COL1A1, CPE, CS, CTSB, CYCS, DBNL, DDX17, DNAJC3, EDF1, EEF1A2, EIF3A, ENG, ETF1, EZR, FN1, GAPDH, GNAS, GOT1, GOT2, GSR, GSTM1, HNRNPA1, HNRNPC, HNRNPH1, HPRT1, HSP90AA1, HSPG2, IDH1, IFNAR2, IGF2R, IGFBP4, LAMB2, LAP3, LDLR, MANBA, MCM2, MDH1, MTAP, MTHFD1, NEO1, NIF3L1, NME1, NSFL1C, NUCLEOLIN, NUDC, PGD, PGM1, PGP, PKM, PLAUR, PPIB, PSMA2, PSMA3, PSMA6, PSMB1, PSME3, RAB11B, RAB7A, RPL22, RPL26, RPL27, RPS10, RPS11, RPS13, RPS19, RPS23, RPS28, RPS3A, RPS8, SERPINB6, SFPQ, SIRPA, SLC25A5, SND1, SOD1, SORT1, SPTAN1, TF, TIMP2, TLN1, TMPO, TPI1, TPM1, TPM2, TPM3, TUBA4A, UNC5C, VCL, VIM, VPS35

Column: 41598_2024_51427_MOESM2_ESM.xlsx-12_shMfn1_DMSO_Jensen_Enrichr-Unnamed_31
Caption: DMSO and shMfn1 TMZ cells, respectively, detected in three replicates per condition (Supplementary Dataset **S1**)  Supplementary Dataset S1
Genes (105): ACLY, ACTN1, ACTN4, ADAM10, ANXA2, AP2M1, ARSA, ATP6AP1, ATP6V1E1, B2M, BLVRA, CACYBP, CALM3, CALU, CAPZA2, CCT2, CCT4, CD44, CHMP4B, CLIC1, COL1A1, COPB2, COPS4, CPE, CYCS, DAG1, DBNL, DCPS, DCT, DHFR, DKK3, EEF1A1, EEF1A2, EEF1D, EIF2A, EIF3A, EIF3E, EIF3L, EWSR1, EZR, FN1, FUS, GAA, GAPDH, GOT2, GPC6, H4C1, HNRNPA1, HNRNPF, HNRNPK, HNRNPL, HPRT1, HSP90AA1, HSPA5, KPNB1, KRT17, LAMB1, LAP3, MANBA, MAPRE1, MCM2, MET, MIF, MMP14, MTHFD1, NPM1, P4HB, PDIA3, PDIA6, PGM1, PLAUR, PPIA, PPP2R1A, PPT1, PSMA1, PSMC2, RAB11B, RAB7A, RAC1, RCC2, RPL24, RPL26, RPL27, RPS10, RPS11, RPS12, RPS27, RPS3A, RPS5, RPS9, SDF4, SIL1, SLC25A5, SOD1, SPARCL1, SRRM1, SUB1, TALDO1, TCP1, TF, TLN1, TMPO, TPD52, TRNT1, VPS35

Column: 41598_2024_51427_MOESM2_ESM.xlsx-12_shMfn1_DMSO_Jensen_Enrichr-Unnamed_32
Caption: DMSO and shMfn1 TMZ cells, respectively, detected in three replicates per condition (Supplementary Dataset **S1**)  Supplementary Dataset S1
Genes (104): ACLY, ACTN1, ACTN4, ACTR3, AKR1A1, ALB, ALDOC, ANXA2, AP2M1, APEX1, APLP2, ARCN1, ARSA, ASNS, ATP6AP1, ATXN10, B2M, CA14, CALM3, CCT3, CD44, CPE, CS, CXCL10, CYCS, DCT, DDX39B, DHFR, DPYSL2, EEF1A2, EEF1D, EIF2A, EIF3B, EIF5A, EWSR1, EZR, FUBP1, GAA, GALNS, GAPDH, GNB1, HNRNPA2B1, HNRNPL, HPRT1, HSPA2, HSPA5, HSPG2, LAP3, MANBA, MCM3, MIF, MTAP, NASP, NEO1, NME1, NRCAM, NUCB1, OAF, P4HB, PABPC1, PCOLCE, PDIA3, PFN1, PGD, PKLR, PMEL, PPIA, PPIB, PSME3, REXO2, RPL22, RPL24, RPL29, RPL35A, RPS13, RPS20, RPS6, RPS7, RPS9, SDF4, SFPQ, SH3GL1, SLC25A4, SLC25A5, SOD1, SORT1, SPARCL1, SPTBN1, ST3GAL6, STX7, TALDO1, TF, TKT, TM4SF1, TMPO, TPI1, TPM1, TPM3, UNC5C, USP5, VCL, VPS28, YWHAG, YWHAZ

Column: 41598_2024_51427_MOESM2_ESM.xlsx-12_shMfn1_DMSO_Jensen_Enrichr-Unnamed_33
Caption: DMSO and shMfn1 TMZ cells, respectively, detected in three replicates per condition (Supplementary Dataset **S1**)  Supplementary Dataset S1
Genes (95): ACTC1, ACTN1, ACTN4, ADAM10, AGRN, ALB, ANXA2, APEX1, B2M, CALM3, CCT2, CCT3, CD44, CDV3, COPA, CPE, CS, CTSD, CXCL10, DBNL, DDX17, DKK3, DNAJC3, EEF1A1, EIF3F, EZR, FKBP4, GAA, GALNS, GAPDH, GRB2, HNRNPAB, HNRNPK, HPRT1, HSP90AA1, HSPA4, HSPA8, HSPG2, IFNAR2, IGF2R, MCM3, MCM4, MFGE8, MIF, MMP14, MTHFD1, NPC2, NPM1, NRCAM, P4HB, PAFAH1B1, PDIA3, PGD, PKM, PLAUR, PPIB, PPIH, PPT1, PSAT1, PSMD2, PSME3, PTGDS, QSOX1, RAB11B, RCC2, REXO2, RPL13A, RPL24, RPL26, RPL27, RPS21, RPS6, RPS7, RPS8, SH3GL1, SLC25A5, SNRPA, SNRPN, SORT1, SRSF2, STX7, SUGT1, TALDO1, TCP1, TF, TKT, TMPO, TPD52, TPM3, TPP2, TRNT1, USP5, VCL, VPS28, YWHAH

Column: 41598_2024_51427_MOESM2_ESM.xlsx-12_shMfn1_DMSO_Jensen_Enrichr-Unnamed_34
Caption: DMSO and shMfn1 TMZ cells, respectively, detected in three replicates per condition (Supplementary Dataset **S1**)  Supplementary Dataset S1
Genes (90): ACTN4, ADSL, ALB, ALDOA, ANXA2, ANXA5, APEX1, APLP2, ARSA, ATP6AP1, ATP6V1E1, BLVRA, CD44, CHID1, CHSY3, CLIC1, COPE, COPS4, CYB5A, CYCS, DBNL, DCT, DKK3, EEF1A1, EIF2A, EIF3C, ENG, ERP44, EWSR1, EZR, FASN, FKBP4, FTH1, GALNS, GNAS, HPRT1, HSP90AA1, HSPA4, HSPA8, HSPG2, IFNAR2, KPNB1, LAP3, MAPRE1, MCAM, MCM2, MIF, MSN, NASP, NME1, NUCB1, PDIA6, PFN1, PGD, PLBD2, PLIN3, PPID, PPIH, PRDX6, PROCR, PSAT1, RAB5C, RAC1, RPL13A, RPL27, RPS13, RPS23, RPS5, RPS7, RPS8, SAE1, SLC25A4, SLC25A5, SNRPA, SNRPE, SORT1, SPARCL1, STX7, SUB1, TALDO1, TBCA, TCN2, TCP1, TF, TSN, TUBA4A, UNC5C, VPS28, YWHAH, YWHAZ

Column: 41598_2024_51427_MOESM2_ESM.xlsx-12_shMfn1_DMSO_Jensen_Enrichr-Unnamed_35
Caption: DMSO and shMfn1 TMZ cells, respectively, detected in three replicates per condition (Supplementary Dataset **S1**)  Supplementary Dataset S1
Genes (89): ACLY, ACTN1, ACTN4, ACTR3, ADAM10, AGRN, AGT, ALB, ALDOC, ANXA2, AP1B1, AP2M1, APEX1, ARPC2, ARSA, ATP6AP1, ATP6V1A, ATP6V1E1, B2M, CACYBP, CALU, CD44, CDC37, CDK2, CHMP4B, COPA, CPE, CS, CTSB, DDX17, EEF1A2, EEF1D, EIF3A, ENG, EWSR1, EZR, FASN, GAA, GAPDH, GNAS, GRN, HPRT1, HSP90AA1, HSP90B1, HSPA5, HSPG2, IDI1, KPNB1, LAP3, MAN2B2, MCM6, MIF, MMP14, NME1, PAFAH1B1, PDCD6IP, PGAM1, PLAUR, PLIN3, PPIB, PPT1, PPT2, PSMC1, PSMD3, RAB11B, RAB7A, RAC1, RDX, RENBP, RPL24, RPL26, RPS21, RPS5, RPS6, RPS8, RPSA, SERPINB6, SF1, SLC25A5, SND1, SNRPA, SNRPE, SORT1, SRRM1, STX7, TCN2, TPI1, TPT1, VCL

Column: 41598_2024_51427_MOESM2_ESM.xlsx-12_shMfn1_DMSO_Jensen_Enrichr-Unnamed_36
Caption: DMSO and shMfn1 TMZ cells, respectively, detected in three replicates per condition (Supplementary Dataset **S1**)  Supplementary Dataset S1
Genes (85): ACLY, ACTN1, ACTN4, ADAM10, ALB, ALDOA, ANXA2, ANXA5, AP1B1, AP2M1, APLP2, ATP6AP1, ATXN10, B2M, CANT1, CAPRIN1, CBX1, CHID1, CHMP3, CHMP4B, COL1A1, CPE, CYCS, DAG1, DBNL, DKK3, EEF1A1, EEF1G, EIF3A, EPDR1, EZR, FKBP4, GAPDH, GNB1, GSTP1, HIC2, HNRNPL, HPRT1, HSP90AA1, HSPA5, HSPG2, LAP3, MAN2B2, MCAM, MCM3, MET, MIF, MSN, NAPA, NOLC1, NUCB1, NUCLEOLIN, NUDC, OTUB1, PAFAH1B1, PAFAH1B2, PDCD6IP, PDXK, PMEL, PPIA, PPIB, PPID, PPT1, RAB7A, RPL12, RPL22, RPL26, RPL27, RPS3A, RPS5, RPS7, RPSA, SERPINB6, SNRPA1, SNX3, SOD1, SORT1, SRRM1, STX12, STX7, TALDO1, TCP1, TF, TLN1, VPS28

Column: 41598_2024_51427_MOESM2_ESM.xlsx-12_shMfn1_DMSO_Jensen_Enrichr-Unnamed_37
Caption: DMSO and shMfn1 TMZ cells, respectively, detected in three replicates per condition (Supplementary Dataset **S1**)  Supplementary Dataset S1
Genes (82): ACTN1, ADAM10, AHCY, ALDOA, ANXA2, ANXA5, AP1B1, ARL3, ARSA, CA14, CD44, CDK2, CHMP3, COPA, CPE, CXCL10, CYCS, DBNL, EEF1A1, EEF1A2, EIF2S1, EIF3B, ENG, EWSR1, EZR, FKBP3, FKBP4, GAA, GAPDH, GLG1, GLO1, GPC6, GSR, HNRNPC, HPRT1, HSPA5, HSPG2, IDI1, IGF2R, MAN2B1, MAPRE1, MCM4, MIF, MTAP, NAPA, NME1, PCOLCE, PGAM1, PKM, PLBD2, PLIN3, PPIA, PPT1, PPT2, PSMA3, PSMA4, RAB5C, RCC2, RPL22, RPL24, RPL26, RPL35, RPS5, RPS6, RPS8, SDCBP, SET, SF1, SH3GL1, SLC25A5, SND1, SNRPA, STX7, SUB1, TALDO1, TCP1, TF, TUBA4A, TXN, VCL, VCP, VPS28

Column: 41598_2024_51427_MOESM2_ESM.xlsx-12_shMfn1_DMSO_Jensen_Enrichr-Unnamed_38
Caption: DMSO and shMfn1 TMZ cells, respectively, detected in three replicates per condition (Supplementary Dataset **S1**)  Supplementary Dataset S1
Genes (83): ACTN1, ACTR3, AGRN, AGT, AHCY, ALB, ALDOC, ANXA2, ANXA5, AP1B1, APLP2, ARCN1, ARPC2, ATP1A1, ATP6AP2, CALM3, CD44, CHID1, CHMP4B, COPA, COPE, CPE, DKK3, EEF1A1, EEF1D, EEF1G, EEF2, FBLN1, FKBP4, GAA, GAPDH, GGH, GOT2, HNRNPC, HSPA4, HSPD1, HSPG2, HSPH1, LDHB, MCM3, MET, MMP14, NMT1, NOLC1, P4HB, PABPC1, PAFAH1B1, PGD, PGP, PKM, PLBD2, PPID, PPT2, PSMA1, PSMA2, PSMA6, PSME3, RAB7A, RPL13A, RPL22, RPL26, RPL27, RPS6, SDC4, SLC25A5, SNRPA, SORT1, SPARCL1, SRRM1, TF, TM4SF1, TMPO, TPM1, TPP1, TRNT1, TSG101, TYRP1, UNC5C, VCL, VCP, VPS26A, VPS28, VPS35

Column: 41598_2024_51427_MOESM2_ESM.xlsx-12_shMfn1_DMSO_Jensen_Enrichr-Unnamed_39
Caption: DMSO and shMfn1 TMZ cells, respectively, detected in three replicates per condition (Supplementary Dataset **S1**)  Supplementary Dataset S1
Genes (81): ACLY, ACTN1, ACTR2, AK2, ALB, ALDOC, APEX1, ARL3, ARPC3, ATP6AP2, ATXN10, CDC37, CDC42, CHMP3, CYCS, DBNL, DCT, DPP7, EEF1A1, ENG, EWSR1, FN1, FUBP1, GALK1, GAPDH, GNB1, GNPTG, GNS, HDGF, HSP90B1, HSPA2, HSPG2, IDI1, IFNAR2, IGF2R, LAP3, LDHA, MAN2B1, MASP1, MCM2, MCM4, MCM6, MIF, MTAP, NDRG1, NIF3L1, NPC2, PDIA6, PFN1, PLAUR, PPT2, PROCR, PSMD13, RAB7A, RHOG, RPL12, RPL22, RPL24, RPL26, RPL27, RPS3A, RPS5, RPSA, SDC4, SF1, SLC25A4, SLC25A5, SND1, SNRPA, SNRPD3, SOD1, SRRM1, STX7, SUB1, TALDO1, TCP1, TSG101, VCP, VPS26A, VPS26B, VPS28

Column: 41598_2024_51427_MOESM2_ESM.xlsx-12_shMfn1_DMSO_Jensen_Enrichr-Unnamed_40
Caption: DMSO and shMfn1 TMZ cells, respectively, detected in three replicates per condition (Supplementary Dataset **S1**)  Supplementary Dataset S1
Genes (78): ACLY, ACTN4, ADAM10, AGRN, ALDOC, ANP32B, ANXA5, AP1B1, APLP2, ARCN1, ARL3, ATP6AP2, ATP6V1E1, ATXN10, CALM3, CALU, CD44, CDC42, CST3, DKK3, EEF1A2, EZR, FKBP3, FKBP4, GAPDH, GLG1, GNAS, GNB1, GNG12, GNS, GSPT1, HNRNPC, HSP90AA1, HSPD1, HSPG2, HSPH1, LAP3, MCM2, MET, MIF, NMT1, NOLC1, PAFAH1B1, PKM, PLAUR, PLBD2, PLIN3, PPT2, PRDX1, PRDX2, PSMA4, PSMA6, PSMD13, PSME3, RAB1A, RAB7A, RPL24, RPL26, RPL29, RPS23, RPS28, RPS3A, SET, SF1, SLC25A4, SORT1, STRAP, SUB1, SUGT1, TALDO1, TSG101, TXN, UGP2, UNC5C, VPS26A, VPS26B, VPS28, YWHAZ

Column: 41598_2024_51427_MOESM2_ESM.xlsx-12_shMfn1_DMSO_Jensen_Enrichr-Unnamed_41
Caption: DMSO and shMfn1 TMZ cells, respectively, detected in three replicates per condition (Supplementary Dataset **S1**)  Supplementary Dataset S1
Genes (76): ACLY, ACTN4, ADAM10, AGRN, AKR1A1, ALDOA, ANP32A, AP1B1, ARL3, ARPC2, ATP6V1B2, C2, CCL5, CDC37, CDC42, CHMP4B, CP, CPE, CXCL10, DBNL, DDX39A, ENG, EZR, FKBP3, FKBP4, FLNA, FSTL1, GAPDH, GLG1, GRB2, HARS2, HNRNPF, HPRT1, HSP90B1, HSPD1, HSPG2, IGF2R, LAP3, MAP4, MCM3, MCM6, MIF, MMP14, NEU1, NID1, NOP2, NUCB1, PAFAH1B1, PCNA, PFN1, PLBD2, PPIB, PPID, PPIH, PPT2, PRDX1, PSMB4, PSMD13, RAB7A, RPL12, RPS11, SF1, SND1, SNRPA, STX12, SUB1, TCP1, TLN1, TPM1, TRNT1, TXN, UNC5C, VIM, VPS26A, VPS26B, YWHAZ

Column: 41598_2024_51427_MOESM2_ESM.xlsx-12_shMfn1_DMSO_Jensen_Enrichr-Unnamed_42
Caption: DMSO and shMfn1 TMZ cells, respectively, detected in three replicates per condition (Supplementary Dataset **S1**)  Supplementary Dataset S1
Genes (72): ACTN4, ADAM10, ALB, ANXA2, APOE, ARCN1, ATP6V1B2, B2M, C2, CD44, CORO7, DDX39B, DKK3, ENG, EZR, FASN, GAPDH, GLG1, GNS, GSTP1, HIC2, HNRNPK, HSPA2, HSPH1, IGF2R, LAP3, LDHB, LTA4H, MAPK1, MCM2, MET, NAPA, NDRG1, NME1, NOLC1, NOP2, NUCB1, PAFAH1B1, PDIA4, PDIA6, PGD, PGK1, PLAUR, PLBD2, PLIN3, PMEL, PPIA, PRDX2, PROCR, PSMB5, RPL11, RPL12, RPL24, RPL26, SFPQ, SND1, SNRPA, SOD1, SPTBN1, SRRM1, SRSF6, STIP1, STX7, SUGT1, TCP1, TKT, TLN1, TM4SF1, TPD52L2, UBA1, VIM, YWHAZ

Column: 41598_2024_51427_MOESM2_ESM.xlsx-12_shMfn1_DMSO_Jensen_Enrichr-Unnamed_43
Caption: DMSO and shMfn1 TMZ cells, respectively, detected in three replicates per condition (Supplementary Dataset **S1**)  Supplementary Dataset S1
Genes (68): ACTN1, ADAM10, AHCY, AP1B1, APOE, ARCN1, BTF3, CHMP4B, COPE, CPE, DDX39A, DNAJC3, EEF1A2, EEF1G, ENG, EZR, FKBP3, GAPDH, GLG1, GSTP1, HNRNPA2B1, HPRT1, HSP90B1, HSPA8, HSPG2, IGF2R, LAP3, LDHA, LDHB, MAD2L1, MET, MMP14, NDRG1, NIF3L1, NME1, NOLC1, NPM1, PAFAH1B1, PAFAH1B2, PCBP1, PFN1, PHF5A, PKM, PLIN3, PPIA, PPID, PRDX2, PROCR, PSMA4, PSMB1, PSME3, RAB11B, RAB5C, RAB7A, RPL11, RPL27, RPL29, RPL36A, RPS10, SERPINB6, ST13, STIP1, TCP1, TKT, TPD52L2, TSPAN4, TXN, VPS28

Column: 41598_2024_51427_MOESM2_ESM.xlsx-12_shMfn1_DMSO_Jensen_Enrichr-Unnamed_44
Caption: DMSO and shMfn1 TMZ cells, respectively, detected in three replicates per condition (Supplementary Dataset **S1**)  Supplementary Dataset S1
Genes (64): ADAM10, ALDOC, APEX1, ATP1A1, ATP6V1A, C2, CD44, CHMP3, COPA, CRIP2, CST3, DCT, DDX39B, EEF1A1, EWSR1, EZR, FABP5, FBLN1, FN1, GAPDH, GLO1, GNAS, GSTM2, HSPA1L, HSPA5, HSPH1, IGF2R, LDHA, MAP4, MAPK1, MAPRE1, MCM2, MMP14, NDRG1, NUCLEOLIN, PCBP2, PDIA4, PFN1, PGP, PKM, PPIC, PRDX1, PRDX2, PSMB6, RAB11B, RPL26, RPL36A, RPS13, RPS15A, SF1, SLC25A5, SNRPA, SNX3, SPARCL1, SRRM1, TF, TLN1, TM4SF1, TPM1, TSG101, UAP1L1, UBE2K, UGP2, VCL

Column: 41598_2024_51427_MOESM2_ESM.xlsx-12_shMfn1_DMSO_Jensen_Enrichr-Unnamed_45
Caption: DMSO and shMfn1 TMZ cells, respectively, detected in three replicates per condition (Supplementary Dataset **S1**)  Supplementary Dataset S1
Genes (67): ACAT2, ACLY, ALB, ALDOA, ARCN1, ASAH1, CDC42, CKB, COL1A1, CST3, CTSA, DCT, DPP7, EEF1D, ERP44, EZR, FABP5, FASN, FBLN1, FLNA, FN1, FUBP1, GALK1, GNB1, GNG12, HSPA5, HSPH1, IGSF8, KPNB1, LAP3, LDHA, LDHB, LMNA, LTA4H, MAD2L1, MAPK1, MAPRE1, MET, NIF3L1, NME1, NUCB1, NUCLEOLIN, PAFAH1B2, PFN1, PGK1, PRDX1, PSMA1, PSME3, RAB7A, RPL13, RPL27, RPL29, RPS12, RPS15A, RPS3, RPS6, SCRG1, SDC4, SPTBN1, SRSF2, ST13, TCP1, TF, TXN, TYRP1, UNC5C, VPS28

Column: 41598_2024_51427_MOESM2_ESM.xlsx-12_shMfn1_DMSO_Jensen_Enrichr-Unnamed_46
Caption: DMSO and shMfn1 TMZ cells, respectively, detected in three replicates per condition (Supplementary Dataset **S1**)  Supplementary Dataset S1
Genes (70): ACAT2, AEBP1, AGA, ALB, ALDOA, ASL, ATP6V1A, ATP6V1B2, CALU, CCT5, CD44, CDK2, COL1A1, CST3, CTSA, CXCL10, DCT, DNAJC3, EEF1A1, EEF1A2, EIF4H, EWSR1, EZR, FUBP1, FUS, GAPDH, GGH, GNAS, GNPTG, HSPA4, HSPH1, LRRC4B, LTA4H, MAPK1, MCAM, NDRG1, NOLC1, NPM1, NUCLEOLIN, PA2G4, PDIA6, PGK1, PKM, PLAUR, PLBD2, PMEL, PPID, PRDX1, PRDX2, PSAP, PSMA7, PSMD14, RAB5C, RPL13, RPL15, RPL24, RPS3, SDCBP, SLC25A5, SNRPE, SRSF2, STRAP, SUB1, TKT, TLN1, TMPO, TXN, UBE2K, VPS26A, VPS28

Column: 41598_2024_51427_MOESM2_ESM.xlsx-12_shMfn1_DMSO_Jensen_Enrichr-Unnamed_47
Caption: DMSO and shMfn1 TMZ cells, respectively, detected in three replicates per condition (Supplementary Dataset **S1**)  Supplementary Dataset S1
Genes (68): ACAT2, ALB, ANGPT2, APOE, ATP6V1B2, BTF3, CALU, CAPRIN1, CCT6A, CD44, EIF2A, ERP44, FBLN5, FLNA, FLNB, GANAB, GAPDH, GNB1, GOT1, GSPT1, GSR, GSTM2, HSP90B1, HSPA4, HSPA8, IDI1, LDHA, MAPRE1, MET, MFGE8, NEU1, NSFL1C, PABPC1, PAFAH1B1, PFN1, PLIN3, PPIH, PRDX1, PRDX6, PROCR, PSAP, PSME3, RAB7A, RDX, RPL12, RPL13, RPL15, RPL24, RPL26, RPS2, SDC4, SF1, SLC25A5, SNRPA, SRSF2, ST3GAL6, STX12, TCP1, TLN1, TM4SF1, TSG101, TXN, UBE2N, UNC5C, VCL, VCP, VPS26B, VPS28

Column: 41598_2024_51427_MOESM2_ESM.xlsx-12_shMfn1_DMSO_Jensen_Enrichr-Unnamed_48
Caption: DMSO and shMfn1 TMZ cells, respectively, detected in three replicates per condition (Supplementary Dataset **S1**)  Supplementary Dataset S1
Genes (68): AGA, APOE, ATP1A1, ATP6V1B2, C2, CACYBP, CD44, CDC42, CHMP4B, COL1A1, COPA, COPE, CPE, CYCS, DDX5, DPP7, EEF1A1, EZR, FUS, GAPDH, GLG1, GNS, GRN, GSTM2, H4C1, HNRNPA2B1, HSPA5, HSPA8, HSPH1, IGF2R, LAMB2, LAP3, LTA4H, MAP4, MAPK1, MDH1, MET, MFGE8, MINPP1, MMP14, NAPA, P4HB, PA2G4, PAFAH1B1, PGP, PLIN3, PSAP, RAB7A, RCC2, RPL11, RPL13, RPL15, RPL18, RPL22, RPL27, RPS2, SDC4, SNX3, SRSF2, ST3GAL6, SUB1, TF, TPP1, TSG101, TXNL1, UBE2I, VCL, VPS28

Column: 41598_2024_51427_MOESM2_ESM.xlsx-12_shMfn1_DMSO_Jensen_Enrichr-Unnamed_49
Caption: DMSO and shMfn1 TMZ cells, respectively, detected in three replicates per condition (Supplementary Dataset **S1**)  Supplementary Dataset S1
Genes (68): ACTN4, ALB, ALDOA, AP1B1, APOE, ARSB, ATP6V1A, CALU, CCL5, CD44, CHMP3, CHMP4B, COL1A1, CS, CST3, EIF2S1, EZR, FKBP4, GALK1, GAPDH, GNAS, GRB2, GSTM2, GSTP1, HSPA4, HSPA5, HSPA8, HSPH1, LDHB, LTA4H, MAP4, MCM2, MDH1, MDH2, MET, NAPA, NDRG1, NOLC1, NONO, P4HB, PA2G4, PLIN3, PRDX1, PRDX6, PROCR, PSMD13, PUF60, RAB1A, RAB5C, RCC2, RPL12, RPL18, RPL26, RPL27, RPL29, RPL36A, RPS2, RPS27A, SDC4, SDCBP, SET, SLC25A4, SNRPA, SNRPE, SORT1, ST13, TF, UAP1L1

Column: 41598_2024_51427_MOESM2_ESM.xlsx-12_shMfn1_DMSO_Jensen_Enrichr-Unnamed_50
Caption: DMSO and shMfn1 TMZ cells, respectively, detected in three replicates per condition (Supplementary Dataset **S1**)  Supplementary Dataset S1
Genes (65): ACTN4, AGT, ALDOC, ARL3, ATP6V1A, CALM3, CCT5, CCT8, CD44, CHMP3, CHMP4B, COL1A1, COPE, COPS4, CTSA, DPP7, EEF1A2, FUS, GAPDH, GNPTG, GRB2, GSTM2, HNRNPK, HSPA4, HSPD1, HSPE1, LAMA4, LAP3, LDHA, MAN2A1, MAP4, MAPK1, MCAM, MDH2, MSN, NME1, NOP2, NUCB1, P4HB, PFN1, PPIB, PPID, PPIH, PRDX1, PRDX6, PSMD14, RPL18, RPL29, RPL35A, RPS15A, SDC4, SLC25A5, SLC3A2, SOD1, SRSF2, SRSF6, ST13, ST3GAL6, STX12, TBCA, TLN1, TPT1, TXN, TYRP1, VPS28

Column: 41598_2024_51427_MOESM2_ESM.xlsx-12_shMfn1_DMSO_Jensen_Enrichr-Unnamed_51
Caption: DMSO and shMfn1 TMZ cells, respectively, detected in three replicates per condition (Supplementary Dataset **S1**)  Supplementary Dataset S1
Genes (66): APOE, CD44, CHMP3, CHMP4B, COL1A1, CS, DYNC1H1, EEF1A1, ENG, FKBP4, FN1, GLG1, GOT2, GPC1, GRB2, HNRNPK, HSPA4, HSPA5, HSPA8, HSPH1, IDH1, IGF2R, LAMA4, LAMB1, LAP3, LSM3, LTA4H, MET, MFGE8, NDRG1, NOLC1, NPM1, PAFAH1B2, PAICS, PCBP1, PFN1, PMEL, PPIA, PPIH, PRDX1, PSAP, QDPR, RAB7A, RAN, RDX, RPL11, RPL26, RPS26, RPS27A, RPS3, SF1, SND1, SNRPA, SNX3, SPTBN1, ST13, STRAP, STX12, TBCA, TF, TLN1, TXN, TYRP1, VCL, VPS26A, VPS28

Column: 41598_2024_51427_MOESM2_ESM.xlsx-12_shMfn1_DMSO_Jensen_Enrichr-Unnamed_52
Caption: DMSO and shMfn1 TMZ cells, respectively, detected in three replicates per condition (Supplementary Dataset **S1**)  Supplementary Dataset S1
Genes (61): ARPC2, ASAH1, ATP6V1A, CD44, COPB2, COPE, CORO7, CRIP2, CST3, CUL1, EZR, FASN, FBLN1, FKBP4, FLNB, FN1, GAPDH, GNPTG, GOT1, GSPT1, GSR, GSTM2, GSTP1, HNRNPC, HSPA4, HSPA8, HSPH1, KPNB1, LAP3, LRRC4B, LSM3, MARCKSL1, MCAM, MET, PA2G4, PAFAH1B1, PCBP1, PCBP2, PKM, PPIA, PPIB, PSAP, PSMB6, RAB11B, RAB7A, RDX, RPL13, RPL29, RPL35A, RPS20, RPS25, RPS26, SDC4, SOD1, SRM, SRRM1, TBCA, TCN2, TPD52L2, TXN, VPS28

Column: 41598_2024_51427_MOESM2_ESM.xlsx-12_shMfn1_DMSO_Jensen_Enrichr-Unnamed_53
Caption: DMSO and shMfn1 TMZ cells, respectively, detected in three replicates per condition (Supplementary Dataset **S1**)  Supplementary Dataset S1
Genes (62): AGRN, ALB, ALDOA, APEX1, APOE, ARPC3, ATP6V1B2, CD44, COL1A1, DDX39A, EEF2, ENG, FASN, FKBP3, FN1, GLG1, GLO1, GPC1, GPC6, HNRNPK, HSPA2, HSPA8, HSPD1, IDH1, IGF2R, IGSF8, LSM3, LTA4H, MDH1, MFGE8, MSN, NAPA, NEU1, NID1, NMT1, NOLC1, NPM1, NRP2, PA2G4, PABPC1, PCBP2, PMEL, PPID, PRDX1, PRDX6, RAB5C, RAB7A, RCC2, RDX, RPL15, RPS28, SDCBP, SLC3A2, SNRPA, SNX3, SOD1, ST13, TKT, TLN1, TXN, VPS26A, VPS28

Column: 41598_2024_51427_MOESM2_ESM.xlsx-12_shMfn1_DMSO_Jensen_Enrichr-Unnamed_54
Caption: DMSO and shMfn1 TMZ cells, respectively, detected in three replicates per condition (Supplementary Dataset **S1**)  Supplementary Dataset S1
Genes (57): ACAT2, AGA, ALB, ALDOA, ASL, ATP6V1A, CAPRIN1, CCT8, CLIC4, COL1A1, COPA, COPE, CP, CPE, CST6, CXCL10, DDX39B, DHFR, EIF2S1, ENG, EZR, FKBP4, FUBP1, GGH, GLG1, GOT2, HSP90B1, HSPA2, HSPA8, KPNB1, LDHA, LDHB, MAPK1, MAPRE1, MCAM, MSN, NAPA, NMT1, PA2G4, PCBP1, PPT1, PRDX2, RPS26, RPS27, RRM1, SF1, SOD1, SPTBN1, SRSF1, SRSF6, STX12, TBCA, TCN2, TF, TSG101, VPS26A, VPS26B

Column: 41598_2024_51427_MOESM2_ESM.xlsx-12_shMfn1_DMSO_Jensen_Enrichr-Unnamed_55
Caption: DMSO and shMfn1 TMZ cells, respectively, detected in three replicates per condition (Supplementary Dataset **S1**)  Supplementary Dataset S1
Genes (53): ANGPT2, APEX1, APOE, CALU, CDK2, COL1A1, COPE, CP, CS, CTSA, DDX5, FASN, FBLN5, FKBP3, FN1, FSTL1, GAPDH, GDI1, GNB1, GOT1, GRB2, HNRNPC, LDHA, LDLR, LTA4H, MAN2A1, MARCKS, MCAM, MET, NSFL1C, PCBP2, PMEL, PRDX6, PSME3, PUF60, RAB1A, RAB5C, RDX, RPL27A, RPS2, RPS26, SDC4, SDCBP, SLC3A2, SORT1, STIP1, TBCA, TF, TLN1, TUBB4B, TXN, VCL, VPS26B

Column: 41598_2024_51427_MOESM2_ESM.xlsx-12_shMfn1_DMSO_Jensen_Enrichr-Unnamed_56
Caption: DMSO and shMfn1 TMZ cells, respectively, detected in three replicates per condition (Supplementary Dataset **S1**)  Supplementary Dataset S1
Genes (57): ALB, ARPC1B, CANT1, CYCS, EEF2, EIF3L, EZR, FN1, FUS, GANAB, GNAS, GNPDA1, GNPTG, GPC6, GPI, GSPT1, GSTM2, GSTP1, H4C1, HNRNPC, HNRNPL, HSP90B1, HSPA5, HSPH1, LTA4H, MAP4, MSN, NID1, NMT1, NOLC1, NSFL1C, PCBP1, PLBD2, PPT1, PRDX6, PSMA7, RAB1A, RCC2, RDX, RPL18, RPS20, RPS25, RPS27A, SERBP1, SLC25A4, SOD1, STIP1, STX12, SUB1, TSG101, TSPAN4, TXN, TYRP1, UBE2K, UGP2, VCP, VPS28

Column: 41598_2024_51427_MOESM2_ESM.xlsx-12_shMfn1_DMSO_Jensen_Enrichr-Unnamed_57
Caption: DMSO and shMfn1 TMZ cells, respectively, detected in three replicates per condition (Supplementary Dataset **S1**)  Supplementary Dataset S1
Genes (53): APEX1, APOE, ARL3, ARSB, BTF3, CALM3, CBX1, CD44, CDC37, CLTC, COL1A1, COPB2, CPE, CS, DDX5, FLNA, FN1, G3BP1, GLG1, GLOD4, GNAS, GNB1, HNRNPC, HNRNPK, HNRNPL, HSP90B1, HSPA4, HSPD1, IGF2R, KRT17, LDLR, MAP4, NEB, PA2G4, PFN1, PRDX1, PRDX6, PSAP, PYGB, RCC2, RPS21, RPS23, RPS27A, RPS28, RPS3, SDC4, SLC3A2, SNRPA, SNX3, SORT1, TPT1, VCL, VPS26A

Column: 41598_2024_51427_MOESM2_ESM.xlsx-12_shMfn1_DMSO_Jensen_Enrichr-Unnamed_58
Caption: DMSO and shMfn1 TMZ cells, respectively, detected in three replicates per condition (Supplementary Dataset **S1**)  Supplementary Dataset S1
Genes (53): AGA, ALB, APEX1, ATP1A1, ATP6V1A, ATXN10, CCT6A, CCT7, CD44, CDC42, CP, CS, CST3, CTSA, DNAJA2, EEF2, EIF4H, ENG, FLNB, GNPTG, GNS, GPI, GRB2, GSPT1, GSTM2, HNRNPL, HSPA8, LAMA4, LRRC4B, MAPRE1, MCAM, MSN, OLA1, PA2G4, PCBP1, PCBP2, PMEL, PRDX6, RDX, RPL13, RPL24, RPLP0, RPS23, RPS27, SDCBP, SET, SPTBN1, SYNCRIP, TCN2, TF, TPP1, TYRP1, VPS26B

Column: 41598_2024_51427_MOESM2_ESM.xlsx-12_shMfn1_DMSO_Jensen_Enrichr-Unnamed_59
Caption: DMSO and shMfn1 TMZ cells, respectively, detected in three replicates per condition (Supplementary Dataset **S1**)  Supplementary Dataset S1
Genes (52): ALB, ATP6V1A, BLVRA, CCT5, CLTC, COL1A1, COPA, CORO7, CRIP2, CS, CTSA, ECM1, FASN, FLNA, GANAB, GGH, GNPTG, GOT2, GPNMB, GRB2, GSR, H4C1, HINT1, HNRNPK, HSPA8, IGF2R, IGSF8, LDHA, MAD2L1, MAP4, NDRG1, NMT1, PAFAH1B1, PCBP2, PRDX2, PRDX6, PSMD11, PYGB, RPL18, RPL27, RPL27A, RPS2, SLC3A2, SNX3, SORT1, ST13, TCN2, TXN, UBE2K, VIM, VPS26A, YBX1

Column: 41598_2024_51427_MOESM2_ESM.xlsx-12_shMfn1_DMSO_Jensen_Enrichr-Unnamed_60
Caption: DMSO and shMfn1 TMZ cells, respectively, detected in three replicates per condition (Supplementary Dataset **S1**)  Supplementary Dataset S1
Genes (52): ACTR1B, AKR1B1, ANP32A, APEX1, API5, ARCN1, ARPC2, ASL, ATIC, ATP1A1, BTF3, CCL5, CCT5, CDK2, COL1A1, COPB2, COPE, CXCL10, DPP7, EIF3A, FLNB, GLG1, GNPTG, GOT1, GSTM2, HNRNPK, HSPA2, HSPA8, IDI1, LDHA, LMNB1, MANF, NMT1, NUCB1, PA2G4, PMEL, PSMB6, RAB11B, RAB5C, RAB7A, RCC2, RPL26, RPLP0, RPS15A, RPS23, RRM1, SCRG1, SLC3A2, SNX3, TCN2, TF, TXNL1

Column: 41598_2024_51427_MOESM2_ESM.xlsx-12_shMfn1_DMSO_Jensen_Enrichr-Unnamed_61
Caption: DMSO and shMfn1 TMZ cells, respectively, detected in three replicates per condition (Supplementary Dataset **S1**)  Supplementary Dataset S1
Genes (53): ALB, CALM3, CANT1, CDC42, CLIC1, CLTC, COL1A1, CP, CPE, CST6, FASN, FDPS, FN1, FUS, GLG1, GPC1, GSPT1, GSTM1, HNRNPC, HNRNPK, HNRNPL, HSPH1, IGF2R, IMPA1, ITGB1, LTA4H, MAN2B2, MANF, MDH2, NAPA, NDRG1, NPM1, OLA1, PCBP1, PMEL, PRDX1, PRDX6, PSMD14, RBM3, RCC2, RPL12, RPL15, RPL29, RPS20, RPS23, RRM2, SDC4, SOD1, SORT1, SYNCRIP, TCN2, TF, UBE2N

Column: 41598_2024_51427_MOESM2_ESM.xlsx-12_shMfn1_DMSO_Jensen_Enrichr-Unnamed_62
Caption: DMSO and shMfn1 TMZ cells, respectively, detected in three replicates per condition (Supplementary Dataset **S1**)  Supplementary Dataset S1
Genes (49): ALB, ATIC, ATP6V1A, CCL5, CCT3, CCT8, CDK2, COPS4, CS, CYCS, EIF2S1, FASN, FBLN5, GGH, GLO1, GNPTG, GPC1, GPI, HARS2, HSPA5, HSPD1, IMPA1, MAN2B1, MAP4, NUDC, PA2G4, PGLS, PKLR, PPT1, PRDX1, PRDX6, PSAP, PSMD13, RAB11B, RBM3, RCC2, RPL35A, RPS21, SDCBP, SLC3A2, SNX3, SORT1, TCN2, TSG101, TSPAN4, VCP, VIM, VPS28, YWHAE

Column: 41598_2024_51427_MOESM2_ESM.xlsx-12_shMfn1_DMSO_Jensen_Enrichr-Unnamed_63
Caption: DMSO and shMfn1 TMZ cells, respectively, detected in three replicates per condition (Supplementary Dataset **S1**)  Supplementary Dataset S1
Genes (51): AGA, AHCY, APOE, ARL3, ARPC2, ATP1A1, CCT2, CCT6A, CDK2, COPA, CUL1, CYCS, EEF2, EIF3B, FASN, GNB1, GNPTG, HDGF, HSPA4, IGF2R, IMPA1, LDHA, LGALS3BP, LMNA, MAPK1, MCAM, MDH1, NEU1, PAICS, PCBP1, PGLS, PHGDH, PPT1, PPT2, PRDX6, PYGB, QDPR, RAC1, RPS2, RPS23, RPS26, SDCBP, SF1, SNX3, SPTBN1, STIP1, TBCA, TF, TPI1, TYRP1, UBE2K

Column: 41598_2024_51427_MOESM2_ESM.xlsx-12_shMfn1_DMSO_Jensen_Enrichr-Unnamed_64
Caption: DMSO and shMfn1 TMZ cells, respectively, detected in three replicates per condition (Supplementary Dataset **S1**)  Supplementary Dataset S1
Genes (48): AK2, ANXA5, APOE, ARL3, ARPC2, BTF3, CALM3, CALU, CDC42, COL1A1, CP, DBNL, ECM1, EIF2S1, FASN, GNPTG, GOT1, GPC6, GPNMB, HNRNPC, HNRNPK, HSPH1, LDHB, LDLR, LSM3, MANF, MCAM, NOLC1, NUDC, PCBP2, PPT1, PPT2, PUF60, RAC1, RDX, RPLP0, RPS26, RPS27A, RPS3, SDCBP, SET, SOD1, SPTAN1, SPTBN1, TCN2, TPT1, TSG101, TYRP1

Column: 41598_2024_51427_MOESM2_ESM.xlsx-12_shMfn1_DMSO_Jensen_Enrichr-Unnamed_65
Caption: DMSO and shMfn1 TMZ cells, respectively, detected in three replicates per condition (Supplementary Dataset **S1**)  Supplementary Dataset S1
Genes (44): ACTL6A, AK2, ANXA2, ARPC2, ARPC3, CALM3, CALU, CLIC4, CLTC, COL1A1, CTSA, CTSB, DHFR, FLNA, FUS, GANAB, GPI, GSR, GSTM2, HNRNPC, HNRNPK, HSPA8, IGF2R, LDLR, LSM3, LTA4H, MAD2L1, MAN2A1, PGM1, PPT2, PRDX1, RANBP1, RDX, RPS20, RPS25, RPS26, SDC4, SDCBP, SPTAN1, TCN2, TPI1, TPP1, TXN, VPS26A

Column: 41598_2024_51427_MOESM2_ESM.xlsx-12_shMfn1_DMSO_Jensen_Enrichr-Unnamed_66
Caption: DMSO and shMfn1 TMZ cells, respectively, detected in three replicates per condition (Supplementary Dataset **S1**)  Supplementary Dataset S1
Genes (45): ACTL6A, ANXA5, ATIC, CAPRIN1, CDC42, CDK2, CDV3, CS, CXCL10, FASN, FLNA, FLNB, GNAS, GNPTG, GOT2, GPC1, GPC6, GPI, GPNMB, GRB2, GSTM2, HNRNPC, HNRNPL, HSP90AB1, HSPA4, HSPA8, HSPH1, ITGB1, MARCKS, MGAT5, MSN, NDRG1, NPM1, PCBP1, PGM1, PYGB, RPS28, SERPINB6, SOD1, SPTBN1, SRM, ST13, VPS26A, VPS26B, YWHAG

Column: 41598_2024_51427_MOESM2_ESM.xlsx-12_shMfn1_DMSO_Jensen_Enrichr-Unnamed_67
Caption: DMSO and shMfn1 TMZ cells, respectively, detected in three replicates per condition (Supplementary Dataset **S1**)  Supplementary Dataset S1
Genes (46): ACTL6A, APOE, ARPC1B, ARSB, CACYBP, CST3, CTSA, CTSB, DDB1, EIF3L, EIF4H, FLNB, FUBP1, GALNS, GLG1, GNB1, GPC1, GPI, GSPT1, HSPA4, HSPA5, HSPD1, IDH1, IMPA1, KRT17, LAMB2, MAN2B1, MSN, NUCB1, PA2G4, PCBP1, PCBP2, PDAP1, PPT1, PSAP, PSMC5, PYGB, RPS25, RPS26, RRM1, TF, TPI1, VPS26B, YWHAB, YWHAE, YWHAG
